Paper: PMC11483463
Source: Rummagene, which extracts columns of genes from supplementary tables. Genes are given as human symbols even where the study used another organism, and not in the table's order.

Column: NIHMS2028742-supplement-3.xlsx-Human_Mac_Cluster_Markers-gene
Genes (1581): RPL28, NPFFR1, RPS12, HSPA8, CKLF, FOXN3, KDM6B, MAP3K3, UQCR11, RNF130, EFHD2, WSB1, SULF2, S100A9, NCOA4, ACSL1, NFKB2, TBC1D14, VEGFA, GZF1, SIGLEC15, RPS14, HCST, UCHL1, PPP1R14A, PARM1, HLA-A, HLA-DQB2, VPS13C, BMP2K, CITED2, ATP5MJ, COLGALT1, VASH1, DAB2, TCF4, HEXB, FUCA2, ST8SIA4, EEF1G, TAMALIN, ID2, WASF2, P2RY13, SERPINB6, KCNMB1, CHD9, NRARP, CAPN2, SH3RF1, CHML, TLR5, BLVRB, STARD13, C1QB, MGLL, MT-ND1, STK4, PECAM1, ASAP1, ATG7, ADPRH, TNPO1, ATP6V0D2, GLA, FAM89B, CD209, RPS24, RPL12, SUCNR1, TIGAR, AKR1A1, S100A8, S100A11, SH3PXD2A, KLF9, EPB41L3, TLE5, LRRC58, FMNL2, NFKBIE, CYFIP1, ZC3H12C, BCO2, TMED10, KLF7, LSP1, TKT, ALDH3B1, DAPP1, PCYOX1, TFEC, NAIP, HNRNPA2B1, CAST, SLA, RPSA, SNX6, CD63, NCOA7, GPR84, SGK1, MMP19, NAMPT, ETS2, COX7C, USP36, TNFAIP2, PALD1, CFLAR, GNG10, C6orf62, RPL5, ZFAND5, DNASE2, KLHL18, CXCL16, IL13RA1, CSRNP1, RPL36, SPPL2A, RALA, SH3BP5, NET1, TGFBI, C2CD5, IRF8, S100A10, MFSD1, ANKRD12, ZYX, F13A1, CX3CR1, MLEC, EGFL7, LILRA5, RCBTB2, ST6GAL1, CCR2, EIF3A, SELL, VIM, RPL30, ZNF746, GM2A, FAM13A, TXNRD1, RETN, EIF4G2, CCDC6, B4GALT1, VCAM1, NCOA3, ANKS1A, HBB, BRI3BP, IL1R1, MBOAT7, NR1D2, PPP1R3B, CHSY1, SQSTM1, IL18, FAM20A, SLC1A4, RPS26, ZCCHC24, ADRB2, CD1D, RPL35, STK17B, JAK2, KLF3, AXL, CLEC10A, GNS, GOLGA4, PER1, SLC48A1, ATP6V0A1, G3BP1, HNRNPU, ATP6AP2, NFKBIA, ARPC3, FNIP2, JUNB, TPT1, TBC1D9, CLEC2B, ITGAX, SLC11A1, EZR, PDK4, TLR4, FPR3, SIAH2, LHFPL2, ACTR2, MT-ATP8, TTYH3, PYCARD, MID1IP1, C1orf162, IRF4, CERK, RPL6, TASL, C5AR1, PTPRC, EIF4E, PPP1R15B, SELENOH, CPEB4, PRCP, GRINA, BLVRA, PKM, TYROBP, FLNB, MIF, RNF217, LAMP2, BNIP3L, ATP6V0B, RPS3A, APOE, JMJD1C, MT-CYB, KCTD12, PAPSS2, CCL20, RPS6, DNAJA1, SOCS3, ABHD12, RPS29, SARAF, OLR1, EGR2, ARL4C, HAMP, CTNNB1, RPL31, BPIFA1, KCNAB2, VCL, OFD1, RPL41, XBP1, JPT1, ADGRE5, WASHC4, GCNT1, SYK, GNPDA1, FOLR2, CAMK2D, FMN1, ARHGAP17, APOL1, HLA-DQB1, B3GNT5, CIB1, RPS5, ZC3H12A, GPR183, RPL29, SEMA4A, RYBP, ZFHX3, SRGN, RNF24, ANXA1, TYMP, DNAAF9, STK10, THEMIS2, ANKRD44, PARP14, AAK1, PPIB, KDM2A, MYLIP, SLC2A5, VCP, TAGLN2, PSTPIP2, POU2F1, MAN1A1, ANKH, CLIP4, RACK1, SGTB, TMSB10, ATF6, NME2, CYB5R1, MT-ND2, TNF, VASP, TRIM38, SNRPF, ADORA3, RPS28, REL, RIPK2, ZBTB4, CREBRF, ATP2B1, GIMAP4, OLFM2, IVNS1ABP, CCNH, CD207, BCL7A, IRAG2, RTN4, SMCHD1, MT1E, HLA-C, ADGRG5, SLC30A1, LDLR, ID3, FABP3, CMTM6, RPS23, CAVIN2, STAB1, CDKN2D, SAT1, ATP6V1A, TRABD2A, NRP1, ETV5, PAK1, TMEM106A, ZNF791, DENND11, ORAI2, CSF1R, CD163L1, ARAP1, SAP30, ATG3, CCR1, MIS18BP1, QKI, MTSS1, ARHGAP24, TMEM14C, APOBR, SPN, TAPBP, ATP6V1B2, KCNMA1, FILIP1L, HES1, PTPN1, CCNL1, RAB11FIP4, EVI2B, RPL8, SSR1, EDEM1, HOMER3, COXFA4L3, ADA2, NOAZFP, IFI44, MKNK1, TIMP2, ATP5MG, GADD45B, MAFF, LRRFIP1, MGAT1, NFE2L2, HOMER2, FAM53C, RGL1, DUSP6, GFRA2, GLS, FOSB, RPS2, CD48, GPR155, C3, FAH, ATP5F1E, ZFYVE16, FABP5, TREM2, BAZ1A, PAG1, MYADM, ENTPD1, GAPDH, NOTCH2, RBPJ, SMAP2, ME2, MCOLN2, PLA2G15, CAPG, EIF4G3, MT-CO2, SAMD4A, NFKBIZ, FPR1, LST1, P2RY10, MYO5A, MT-ND3, SNX10, THAP2, RPL19, LGALS2, IRF2BP2, FMNL1, EIF3K, JCHAIN, RAB42, FOXRED2, HIC1, NINJ1, CSGALNACT1, ICAM1, RPL14, IER2, ADCY3, DUSP2, PKN2, RPS6KA3, NCF2, EIF3L, PSMD14, RNH1, GIMAP1, PSME4, TREM1, ITM2C, YWHAB, RIPOR2, GIPR, TRIB1, THBD, PDGFC, ATP5MK, SLC38A7, SNX13, NRP2, DAGLB, PLIN2, RBM47, GPAT3, SELENOK, BRI3, CTSS, GMFB, INSIG1, SEMA4C, CD84, ANXA6, AHNAK, SOX4, MGAT4A, OLFML3, TBC1D2B, ZSWIM6, CFL1, OSBPL1A, SAV1, RRAGD, PCBP1, SLC6A6, HPSE, SLC8A1, GBP2, LYST, CAPZA2, EHBP1L1, VEGFB, HMOX1, LY6E, MERTK, CXCR4, MAN2B1, TNNI2, TCTN3, MITF, PLD3, HMMR, TNFSF9, IER3, CD44, ACP5, TMA7, MSR1, YPEL5, CYBB, PDK3, TAB2, H1-0, TUBA1A, CYLD, OST4, RAB20, ZMYM2, RNF144B, CTSA, MT1H, SENP7, PPDPF, TMOD2, EGR1, PLK3, SASH1, TLR7, NCKAP1L, BHLHE41, RPS19, PYGL, PPHLN1, DRAM1, RHOB, COX6C, PLXDC2, SERF2, TSPAN4, YTHDF3, FYB1, SYAP1, CH25H, MT1G, BLOC1S6, RGS2, ACTR3, FTL, CRYBG1, FCGRT, PTMA, SUCLG2, TPM4, ARHGAP18, ENPP2, PELI1, TRIM14, TOB1, PLA2G7, VSIG4, XAF1, BCL2L11, AHR, APOC2, RPLP0, GPX3, ZFP36L1, CORO1A, CXCL12, SDS, SYNGR2, CEBPD, RHBDF2, ADAM9, IFI30, SORBS3, CCL4L2, ZFP36, CNN2, GPR34, C12orf75, PDGFA, CEBPA, RPS19BP1, P2RY14, UBAC2, TM6SF1, PFDN5, GAA, RASSF2, QPRT, RPL22, GSAP, ARHGEF40, MIDEAS, SLC15A3, ICAM3, GPR132, CALM2, PRDM1, TRPS1, LAT2, SWAP70, PIK3IP1, FCHO2, SEC22C, LAPTM4A, CLEC11A, RPS7, RPL7, PTPRE, PI4K2A, PPA1, HINT1, BIRC3, NCKAP5, JUN, IL6ST, SUSD6, TGIF1, DSE, ZMYND11, SGPP1, SFMBT2, KLHL21, BACH1, ADAMDEC1, CEBPB, CCL4, LAIR1, PALM2AKAP2, MYL12A, SMURF2, NUDT19, PRKCB, LGALS3BP, CD101, COXFA4, DBI, CTSB, PDE4A, FAU, SPIB, DPYD, SAMSN1, LDHA, NPM1, CAP1, HMGN1, TGFBR1, CNRIP1, DDX21, RPL17, GAS7, ZDHHC14, CCL22, ADAM28, MIDN, NLN, CRIM1, FRMD4A, EEPD1, TMEM236, POU2F2, ADAM17, CPVL, ZNF106, DAAM1, CLIC1, PRNP, BTF3, SFT2D2, CXCL2, ERV3-1, IL10, SERINC1, RPLP1, ACTG1, AFF1, TMEM176B, VMP1, FKBP4, GLUL, PRMT2, ADGRG6, CCRL2, RASSF5, IFI44L, RANBP2, RPL35A, LITAF, KCTD7, ZNF385A, IDO1, TRAM1, BHLHE40, LAPTM4B, RPS8, EGR3, DPP7, NFKB1, IL27RA, PRR4, MOB3A, HCK, THBS1, CD86, SGPL1, PLAU, EPS8, RPL4, GNG2, ITGAV, FCHSD2, TMEM245, UACA, H3-3A, IFIT2, SCN1B, CLTC, DOK2, FOXO3, HLA-E, HRH1, ATP6V1C1, SLC43A3, TPSB2, GLIPR2, EHF, RPL9, SOCS6, LIPA, PLEKHB2, RTN1, VAT1, LRRK1, ARID5B, GLMP, PABPC4, RAB7A, CD99, PFKFB3, LACC1, RPL26, RPL11, EPB41L2, PDGFB, ING1, MT-ND5, TRA2B, RPL27A, PUM1, LTBP2, FTH1, CTSC, CAPNS1, TCOF1, CIITA, PRKACB, FZD1, DCLRE1C, CEP68, PPP1R15A, MAT2A, BCAT1, ADD3, SEPTIN9, ABCC5, TMEM107, SORL1, CD164, LIMD2, PDIA3, GMFG, AK8, S100A6, GGNBP2, ARHGAP22, SLAMF7, CCL3, TPCN1, BASP1, SNX29, WDR26, TSPO, PGD, FRMD4B, UVRAG, SPHK1, BTG3, DOCK10, C3orf62, BCL2, HNRNPA1, PHIP, RAPH1, BTG2, OTUD1, RPS10, NHLRC3, SCARB1, ARL6IP1, LIMS1, RPLP2, DOK3, LCP2, MT-ND4L, FNDC3A, MEF2C, HLA-DRB5, ANKRD13D, ZNF331, DBNL, STATH, DUSP3, CSTA, KLHL5, TMEM255A, PLXDC1, CD93, ACAP1, LTA4H, SMIM3, PLXNC1, IL1B, APOC1, RAB11FIP1, ZNF267, IL1A, SRXN1, CLEC5A, NT5C, CALHM6, PRXL2C, USP53, SLC7A11, SLC38A6, ATM, NFIC, P2RX7, SNX24, SDC2, FAM91A1, SLC25A37, ICAM4, CSF2RB, LYZ, FEZ2, PIM3, NR4A2, DCSTAMP, MAFB, TRAF3IP3, MKLN1, CD9, ACKR3, MT2A, NAP1L1, APOL6, ZEB2, LGMN, CEMIP2, NEU3, HIF1A, RDX, FUCA1, ELL2, C1QC, HSPA1A, HLA-DOB, GADD45A, GALC, RPL23, CD74, LAMP1, ARHGAP25, RILPL2, FAM162A, RHEB, PRMT2IP, CANX, SCIN, ALDH1A1, CARD16, ARHGAP9, TNFRSF1B, RPS17, EEF1A1, TIAM1, RPL37, SNX9, STK38L, KCNAB1, YBX3, VAMP8, PRR13, ADAM15, HSP90B1, MYO1F, C1QA, KLF6, RPL15, ALOX5, MS4A4A, RHOQ, RPS27A, CSF2RA, CPED1, ACAP2, MALT1, RPS21, LILRB5, PID1, CCL2, BCL2A1, ZMIZ1, RGCC, SNX3, EEF1B2, RBMS1, TRPM2, RPL27, IDH1, MT1F, IFRD1, CTTNBP2NL, CELF2, RPN2, RIN2, DDIT4, CYCS, COTL1, ERP29, EPHX1, METRNL, C5AR2, JAML, ENO1, PTGER4, NPL, CD37, MYD88, COX7A2, TOMM7, LMO4, SYNE1, SLC11A2, TPM1, RPL39, FBL, FGD4, BATF3, CXCL3, RPS15A, MPEG1, SEPTIN6, CAB39, RENBP, ARRDC3, MEF2A, TMEM52B, ARF6, AMDHD2, SLC38A2, PLAC8, BCAP31, TBC1D4, AP1B1, PAXX, LY9, ATP6V0C, GABARAPL2, IGFBP7, SOAT1, DUSP5, PEPD, RPL13, RPL36A, GSN, ATP6V1G1, EREG, SESN1, RUNX3, SLC17A5, CSTB, RPL24, SLC3A2, FMNL3, NFIL3, GAB3, KLHL6, CELF1, AP1S2, SRGAP3, LMAN1, CTSL, HLX, CREM, EXOC1, CDKN1A, HELZ, PER3, WNT5A, CDKN1B, CR1, DAPK2, CST3, CPPED1, KLF2, PRRC2B, SPATS2L, CD14, IGSF6, MACROH2A1, IL7R, LRP1, SECTM1, MT1M, FCER1A, HBEGF, SLFN11, TMEM106B, MARCKS, FLT3, TIMP1, AFF4, DNAJB4, HGF, CLEC4A, RPS11, CYB5D1, PHLDA1, PHACTR1, PLAUR, MDH1, TSC22D3, PSTPIP1, ZFP36L2, TET2, PMAIP1, TLR2, APLP2, UBB, NEU1, CKB, LILRB4, M6PR, CRTAP, FSCN1, RAPGEF6, IQGAP2, COMMD6, HRH2, VCAN, IFNAR1, SCPEP1, LPP, ATF7IP, DDX5, MACC1, PLSCR1, DOCK4, KCNJ5, TPD52L2, S100A4, UNC93B1, FAM110A, FGL2, CCDC85B, CYB5R3, VOPP1, PADI2, SLC40A1, STX11, IQSEC1, GCLM, MSN, C3AR1, RPL7A, DIAPH1, RPL21, PLEKHO1, PIP4K2A, RASA1, LGALS1, C1orf56, GAL3ST4, CBX6, AFF3, MCOLN1, RPL3, CDKN1C, HAGHL, ACSM5, SUSD3, CD52, AP3M2, NPC2, EMILIN2, HLA-DRB1, PRXL2A, CYTH4, GSTO1, FCN1, OTOA, RPS27, INHBA, BLNK, UBE2J1, SH3BGRL3, PTPRJ, GDI2, P2RX4, RNF135, WLS, HSP90AA1, B2M, ADAM19, PRELID1, A2M, PHACTR2, NLRP3, PIK3CG, BTG1, TPP1, LGALS3, RGS12, PLEKHO2, HSPB1, HPS5, CALR, AP2S1, SGMS2, RPS4X, HLA-DQA2, AKAP13, SRP14, SDC3, RPS3, RPL37A, AKR1B1, SPINT2, KPNA4, ZNF366, OAZ1, HEXA, PPP1R16B, MRC1, OSGIN1, TMEM144, G3BP2, SEC24D, SLC2A3, TCF12, UGCG, ARHGAP21, RAP2A, SEPTIN7, CRYL1, NFIA, PFN1, IGF1, FLNA, IFNGR1, UBA52, OLFML2B, TLR10, PLXND1, GDE1, IFITM10, RUNX1, SLPI, CD68, IFITM2, RPS20, GSR, TNFSF12, SRGAP1, KLF4, NRIP1, RABAC1, FADS1, DUSP4, SMCO4, GABARAP, SERPING1, UGDH, AKNA, PTGS2, C2, HERPUD1, MT1X, NCF4, GCLC, PDE4B, IRS2, C1orf216, TBC1D1, CLIC2, TIPARP, NCK1, IGSF21, TPST2, CD59, KIT, YWHAH, SMS, MAP3K8, FOSL2, CXCL1, GPNMB, DNAJB1, ST3GAL1, MGAT5, GLIPR1, CD55, YWHAZ, SBF2, NDRG1, CMKLR1, LPXN, AIF1, MPP1, NDUFB1, GNPTAB, PDCD6IP, ABCA1, SDCBP, TXN, COLEC12, RPS15, AREG, BCL11A, TFRC, ITSN1, BCL6, SERPINA1, HSP90AB1, TCEAL9, RPL34, OR2B11, GPRIN3, CD1E, COX4I1, SLC9A9, CCDC170, GRN, RHOU, PTPN7, CD300E, RPL10, SIGLEC1, NDRG2, ITM2B, TNFSF13, RPS9, CLEC9A, CRIP1, ARHGAP4, PSME2, NACA, MNDA, LTC4S, TACC1, PEAK1, CXCL8, PAPOLG, SERPINB9, FGD6, RPS18, USP3, PPP1CB, RNF13, NAV1, CD4, ARL5B, ST14, OGFRL1, SLC4A7, NIBAN1, ATP1B3, ELOB, PTMS, TMBIM6, UQCRB, CREB3L2, GAS6, CLEC12A, GK, HMGA1, SPIRE1, PIK3R1, ATXN1, SAMHD1, GLCCI1, RNASE1, SCD, SUB1, DUSP1, DDX3X, FNBP1, ADAP2, STOM, LTB, ITGB5, LPAR6, CTSZ, COX7B, DYNLL1, CD2, ARL8B, ARHGAP12, ABL2, ANKRD37, EPS15, HSPA1B, PPP1R10, SNX2, SLC38A1, CYBA, TCF7L2, TAOK1, CD226, TMEM37, MS4A6A, CYTIP, CFP, UBC, IQGAP1, MBP, AP2A2, IL2RG, SNX20, GATM, CAT, DCAF12, SLC31A2, MS4A7, FCGR3A, MTR, NR4A3, MZT2B, ADAM8, RPL18A, SCARB2, GSTP1, ATP8B4, TCHH, PMP22, PKIB, GYPC, SOD2, ATP2A3, CD163, DMXL2, TMEM176A, SLC45A4, TNS3, CD83, PRDX1, ETV3, MFHAS1, GNAQ, IRAK3, ACTN1, HLA-DMB, CTSD, NR4A1, RPL32, CREBL2, RGS10, CLK1, CACNA2D3, PSMA3, RAP2B, CHCHD10, ANXA2, ABCG1, DST, GIMAP8, TECR, COX8A, PARP8, ATP1A1, SELENOS, SRGAP2, PLEK, OSM, SCAMP2, HLA-DPB1, CAPZB, HSPH1, PRDX5, GNA13, DENND1B, SLC7A8, ALOX15, LCP1, TMSB4X, CXorf38, WDFY3, CYBRD1, TNFAIP3, JUND, ASB2, ABCC3, ELF1, SKIL, NEDD9, MT1A, CLEC4E, MAP3K20, PRKAR1A, CLEC1A, MAFG, CALU, FCGR2A, MYO1G, ATRN, PLCG2, SPRED1, CLNK, MYL6, ASAH1, FGR, TMEM123, FKBP5, CHORDC1, SYTL3, HNMT, ATF3, TNFRSF11A, CCR6, IFNGR2, IL10RA, H4C3, ENPP1, PIK3R6, ANKRD28, ENHO, ARPC2, MANBA, PLP2, ACAA1, GIMAP5, IL1R2, SERPINB1, LAMP3, RAC1, ABI3, KLF10, FOS, CREG1, DNASE1L3, WWP1, ACTB, CHRNE, IDS, LPL, ITGB2, PILRA, CTNND1, HECTD2, RPL10A, ME1, PSAP, H3-3B, SGMS1, ITGA9, EMP2, RPL38, RPL23A, MCL1, GBA1, RGS1, IER5, PNRC1, BLTP3A, CD302, MAP4K4, CLEC4F, TMEM131, ATP6V1F, SNAP29, SLC25A6, PCNX2, OSBPL3, DHRS9, ITGA4, APMAP, MYH9, RPS25, TSPYL1, CSGALNACT2, GADD45G, GATAD1, MX2, MAF, GAS2L3, CLN8, DIAPH2, GSTA1, HDAC9, ATP2A2, ZYG11B, SLC1A3, RPL18, EMB, CCL3L1, IER5L, GAPT, SRFBP1, NFKBID, PTP4A2, CD69, LILRB2, SELENOP, TMEM156, BID, SIGLEC10, TBC1D12, RHOF, LMNA, DIP2B, RREB1, WIPF1, LYVE1, GIMAP7, PLTP, CD36, MBNL1, RARRES1, BNC2, MAMDC2, YBX1, DAZAP2, G0S2, MGST3, CDH17, KCNK6, HIPK2, RPN1, ITPR2, CFD, GNB4, RHOBTB3, VPS35, GASK1B, CD81, EMP3, CD1C, RPS13, ARL5A, UQCRH, CLDN1, JDP2, PCF11, TUBA1B, RB1, FEM1B, RPL13A, CPM, ARGLU1, MACF1, FYN, TP53BP2, FCGR1A, KLHDC8B, PLD4, STK17A, ANTXR2, TMEM97, RPS16, MMP14, RASGEF1B, POLD4, ARHGAP5, MXD1, KIF1B, TALDO1, SLCO2B1, ANTXR1, ETV6, HIP1, ALDH2, BORCS5, NABP1, BCAS2

Column: NIHMS2028742-supplement-3.xlsx-P2ry12_Mac_Signature_Genes-Genes_included_in_P2ry12_signature
Genes (30): P2RY12, CP, CTSB, PMP22, AP1B1, CX3CR1, RNASE4, HPGD, RHOB, JUN, MRC1, SYNGR1, TF, DAB2, WWP1, ABCA9, TIMP2, VCAM1, CTSD, PF4, ITSN1, IGF1, MAF, SCOC, APOE, CFH, FCRL1, SELENOP, GAS6, STAB1
